Paper: PMC8584233
Gene lists read by software from the paper's tables and supplementary files (Rummagene). Names were converted to human gene symbols, whatever the organism studied; row order is not kept.

Column: ijms-22-11414.nxml--Related_Protein
Caption: been linked to this pathology [9,10,11,12,13,14,15], subclassifying the disease according to the underlying genes (**Table 1**)  Bartter syndrome classification, associated genes and encoded proteins. All the UniProtein codes are referred to Homo sapiens. AR: Autosomal Recessive; DR: Digenic Recessive; and XLR: X-Linked RecessiveSLC12A1KCNJ1CLCNKBBSNDCLCNKB + CLCNKAMAGED2
Genes (5): BSND CLCNKB KCNJ1 MAGED2 SLC12A1
